Paper: PMC8829853
Source: Rummagene, which extracts columns of genes from supplementary tables. Genes are given as human symbols even where the study used another organism, and not in the table's order.

Column: ao1c06587.nxml--name_of_function
Caption: 18 species of F(ai, rij, rc) were calculated for each rc, as shown in **Table 1**  Description of the Implant Function F(aj, rij, rc)F1F2F3F4F5F6F7F8F9F10F11F12F13F14F15F16F17F18
Genes (11): F11 F8 F3 F2 F9 ATP5PF F7 F12 F10 F5 MAMLD1
